Paper: PMC6683994
Gene lists read by software from the paper's tables and supplementary files (Rummagene). Names were converted to human gene symbols, whatever the organism studied; row order is not kept.

Column: JEM_20181970.nxml--Unnamed_0
Caption: initial velocity was less pronounced than for ITK (Fig. S3, D and E; and **Table 1**)  Calculated Km values for kinases tested in the in vitro activity assay with ion titrationsITKBTKLckZAP70ERK1/2DYRKPKCθPKD2
Genes (5): BTK DYRK1A ITK PKD2 ZAP70
